Paper: PMC5493781
Source: Rummagene, which extracts columns of genes from supplementary tables. Genes are given as human symbols even where the study used another organism, and not in the table's order.

Column: rsob170114supp1.docx-0-PreyGene
Caption: Table S1
Genes (37): SMARCAD1, PAF1, CEP350, E2F7, ANKHD1, VPS13D, YWHAG, CEP43, GNL3, TUBAL3, FAM133B, YWHAH, SMC3, CALCOCO1, PCM1, PYCR2, MFAP3, RNH1, SDR16C5, RABL2A, PPP2R3C, YWHAQ, EIF1AX, NHLRC2, ANP32A, ACTR3, CDK1, NME2, UCHL1, ASRGL1, HMGCR, IRS4, ADPRS, PTMA, LYSMD1, SYN2, NASP
